Paper: PMC7738654
Gene lists read by software from the paper's tables and supplementary files (Rummagene). Names were converted to human gene symbols, whatever the organism studied; row order is not kept.

Column: traa107.nxml--Gene_1
Caption: between 0.856 and 0.955 were selected to normalise the data for DEG analysis (Figure **2**)  List of differentially expressed genes in podoconiosis archival formalin-fixed and paraffin-embedded (FFPE) lymph nodes. DE gene data based on 11 patients and 4 normal controls using the nCounter Human Immunology V2 panel, with p<0.05 and FC≥1.5LY96IKZF3TNFRSF14ITGA4BCAP31MAP4K2TLR1RUNX1TRAF2ATG7MAPK14NFATC2DownregulatedCXCL2CXCL1C7IL1R1EBI3SOCS3PECAM1CD36FKBP5STAT3CD9NT5EC14orf166CXCR4TNFSF4LTBRCD59CD99TBK1IKBKAPCXCL11
Genes (33): ELP1, MAPK14, RUNX1, CXCL1, TLR1, SOCS3, LTBR, NT5E, ITGA4, CD36, IKZF3, RTRAF, CD99, LY96, FKBP5, PECAM1, TNFRSF14, CXCL11, MAP4K2, TRAF2, IL1R1, CD59, C7, STAT3, TBK1, BCAP31, CXCL2, NFATC2, CXCR4, TNFSF4, EBI3, ATG7, CD9
